Paper: PMC4733325
Source: Rummagene, which extracts columns of genes from supplementary tables. Genes are given as human symbols even where the study used another organism, and not in the table's order.

Column: scd.2015.0125.nxml-Table-Gene
Caption: expressed CD105, CD90, CD166, and CD29 and were negative for CD45 (Fig. 4 and **Table 4**)  Percentage Positive Canine L-MSCs or BM-MSCs Analyzed by FACSCD105CD90CD166CD29CD45
Genes (10): SPP1, SPARC, BGLAP, SOX9, RPL8, ACAN, RPS5, SDHA, ADIPOQ, GUSB
